Paper: PMC9912651
Source: Rummagene, which extracts columns of genes from supplementary tables. Genes are given as human symbols even where the study used another organism, and not in the table's order.

Column: 40246_2023_Article_451.nxml--Gene_symbol
Caption: The deep intronic substitution NM_001165963.4(SCN1A):c.400**2**  HGVS descriptions, SpliceAI, SpliceAI-visual scores, and ACMG classification of the variants analyzed in this studySCN1AMFGE8SETD5GRNCASKKMT2DNM_003482.4:c.5782 + 1G > A p.?TTNEYS
Genes (8): CASK, EYS, GRN, KMT2D, MFGE8, SCN1A, SETD5, TTN
